Paper: PMC11817247 (part 2 of 2)
Gene lists read by software from the paper's tables and supplementary files (Rummagene). Names were converted to human gene symbols, whatever the organism studied; row order is not kept.

Column: 12967_2025_6103_MOESM1_ESM.xlsx-Sheet1-Unnamed_45
Genes (25): AACS, ADH5, ALDH3B2, B4GALT3, CARS2, CBR1, CYP3A5, DGAT1, GMPPB, GPX6, LDHA, LPCAT2, LTC4S, NDUFB11, NEU1, NSD3, NUDT16, PCK1, PLA2G2D, PLCB2, POC1B-GALNT4, PRODH2, RRM2B, TK1, UGT2B11

Column: 12967_2025_6103_MOESM1_ESM.xlsx-Sheet1-Unnamed_46
Genes (25): ACAT2, ADH6, ALDH3A1, C1GALT1, CBR3, CYP3A7, DGAT2, GGT1, GMPPA, GOT1, GPX7, ITPA, LDHB, LPCAT1, MARS1, NDUFC1, NEU3, PCK2, PLA2G2E, PLCB3, RRM2, SETD2, ST6GAL1, UGT2B28, UMPS

Column: 12967_2025_6103_MOESM1_ESM.xlsx-Sheet1-Unnamed_47
Genes (25): ACAT1, ACAT2, AKR1A1, C1GALT1C1, CMPK1, CYP3A7-CYP3A51P, DCTPP1, DOT1L, GGT5, GMDS, GOT1L1, GPX2, LDHC, MAOB, MARS2, MOGAT3, NDUFC2, NEU4, PAFAH1B1, PLA2G3, PLCB4, ST6GAL2, UGT1A6, UGT2A1, XDH

Column: 12967_2025_6103_MOESM1_ESM.xlsx-Sheet1-Unnamed_48
Genes (25): ACAT1, ALDH2, C1GALT1C1L, CEL, CYP2W1, GFUS, GOT2, GPX3, GPX4, HDDC2, HMGCS1, KMT5A, MAOA, MDH1, MGAT3, MTFMT, NDUFC2-KCTD14, NEU2, NUDT2, PAFAH1B2, PLA2G2F, PLCD1, RRM1, UGT1A4, UGT2A3

Column: 12967_2025_6103_MOESM1_ESM.xlsx-Sheet1-Unnamed_49
Genes (23): ALDH3A2, AOX1, CYP2E1, DCK, FCSK, GLA, GMPS, GPX1, HMGCS2, HOGA1, MDH2, MGAT4A, PAFAH1B3, PLA2G12A, PLCD3, PNPLA2, PRDM6, RRM2B, SDHA, UGT1A1, UGT2A1, UGT2B17, VARS2

Column: 12967_2025_6103_MOESM1_ESM.xlsx-Sheet1-Unnamed_50
Genes (22): ALDH1B1, B4GALNT1, CYP2J2, DAO, DCTD, FPGT, GMPR, GPX5, KMT5C, MGAT4B, PLA2G12B, PLA2G7, PLCD4, PNPLA3, RRM2, SDHB, SDS, UGT1A3, UGT2A1, UGT2A3, UGT2B11, VARS1

Column: 12967_2025_6103_MOESM1_ESM.xlsx-Sheet1-Unnamed_51
Genes (21): ALDH7A1, CYP2U1, DTYMK, GMPR2, GPX8, HEXA, KMT5B, L3HYPDH, LARS1, MGAT4D, NME6, PAFAH2, PLA2G1B, PLCE1, PNLIP, SDHC, SDSL, UGT2A3, UGT2B10, UGT2B17, UGT2B28

Column: 12967_2025_6103_MOESM1_ESM.xlsx-Sheet1-Unnamed_52
Genes (19): ALDH9A1, CYP2C19, DUT, GDA, HEXB, LARS2, MECOM, MGAT5, NME7, PHGDH, PLA2G5, PLCG1, PNLIPRP1, PRDX6, SDHD, UGT1A6, UGT1A9, UGT2B11, UGT2B17

Column: 12967_2025_6103_MOESM1_ESM.xlsx-Sheet1-Unnamed_53
Genes (19): ALDH3B1, CYP4F8, GUK1, IARS1, MGAT5B, NME2, ODC1, PLA2G2A, PLCG2, PNLIPRP2, PRDM16, PSAP, PSAT1, TYMP, UGT1A4, UGT2B11, UGT2B28, UGT2B7, UQCRFS1

Column: 12967_2025_6103_MOESM1_ESM.xlsx-Sheet1-Unnamed_54
Genes (18): ALDH3B2, ALOX12, IARS2, MGAT4C, MT-CYB, NME4, PLA2G2C, PLCZ1, PNLIPRP3, PSAPL1, RRM1, SRM, TK2, TMLHE, UGT1A1, UGT1A10, UGT1A6, UGT2B28

Column: 12967_2025_6103_MOESM1_ESM.xlsx-Sheet1-Unnamed_55
Genes (16): ALDH2, ALDH3A1, ALOXE3, CYC1, KARS1, LIPC, NME1, PLA2G4E, PLCH1, RRM2B, SMS, TK1, UGT1A3, UGT1A4, UGT1A6, UGT1A8

Column: 12967_2025_6103_MOESM1_ESM.xlsx-Sheet1-Unnamed_56
Genes (16): ACSS1, ALDH3A2, ALOX12B, LIPF, NME3, PLA2G4A, PLCH2, RARS2, RRM1, RRM2, TYMS, UGT1A1, UGT1A4, UGT1A5, UGT2B10, UQCRC1

Column: 12967_2025_6103_MOESM1_ESM.xlsx-Sheet1-Unnamed_57
Genes (16): ACSS2, ALDH1B1, ALOX15B, DPYD, HDDC2, IMPA2, JMJD7-PLA2G4B, LIPG, NME1-NME2, RARS1, RRM2B, UGT1A1, UGT1A3, UGT1A9, UGT2B15, UQCRC2

Column: 12967_2025_6103_MOESM1_ESM.xlsx-Sheet1-Unnamed_58
Genes (16): ALDH9A1, CYP2B6, DGUOK, DPYS, DUT, GALM, IMPA1, LPL, PARS2, PLA2G4B, RRM2, UGT1A3, UGT1A7, UGT2B10, UGT2B7, UQCRH

Column: 12967_2025_6103_MOESM1_ESM.xlsx-Sheet1-Unnamed_59
Genes (15): AGK, BBOX1, CDIPT, CYP2C8, DCK, HARS1, MPO, PGM1, PLA2G4C, UGT1A10, UGT1A9, UGT2B10, UGT2B4, UPB1, UQCRHL

Column: 12967_2025_6103_MOESM1_ESM.xlsx-Sheet1-Unnamed_60
Genes (14): CYP2C9, HARS2, HDDC3, ISYNA1, MGLL, NAT2, PGM2, PLA2G4D, PLOD1, UGT1A8, UGT1A9, UGT2A2, UGT2B7, UQCRB

Column: 12967_2025_6103_MOESM1_ESM.xlsx-Sheet1-Unnamed_61
Genes (14): ABHD16A, COMT, EPHX2, FARSA, G6PC1, INPP1, NAT1, PLA2G4F, PLOD2, PRUNE1, UGT1A10, UGT1A5, UGT2B7, UQCRQ

Column: 12967_2025_6103_MOESM1_ESM.xlsx-Sheet1-Unnamed_62
Genes (14): ADCY1, ALOX15, CYP2E1, FARS2, G6PC2, INPP5A, LRTOMT, MOGAT1, PLA2G6, PLOD3, UGT1A10, UGT1A8, UGT2B15, UQCR10

Column: 12967_2025_6103_MOESM1_ESM.xlsx-Sheet1-Unnamed_63
Genes (13): ADCY2, COLGALT1, FARSB, G6PC3, GSTA5, HSD17B3, INPP5K, MOGAT2, PLB1, UGT1A5, UGT1A7, UGT1A8, UQCR11

Column: 12967_2025_6103_MOESM1_ESM.xlsx-Sheet1-Unnamed_64
Genes (12): ADCY3, ADPGK, COLGALT2, COX10, GLA, GSTA2, INPP5J, PLAAT3, UGT1A5, UGT2B15, UGT2B4, YARS1

Column: 12967_2025_6103_MOESM1_ESM.xlsx-Sheet1-Unnamed_65
Genes (10): ADCY4, BPGM, GSTA4, MINPP1, MT-CO3, PLAAT2, UGT1A7, UGT2A2, UGT2B15, YARS2

Column: 12967_2025_6103_MOESM1_ESM.xlsx-Sheet1-Unnamed_66
Genes (10): ADCY5, CYP3A5, GSTO2, ITPKB, LPCAT2, MINPP1, MT-CO1, UGT1A7, UGT2B4, WARS2

Column: 12967_2025_6103_MOESM1_ESM.xlsx-Sheet1-Unnamed_67
Genes (10): ADCY6, AKR7A2, GSTM4, ITPKA, LPCAT1, MT-CO2, PCK1, UGT2A2, UGT2B4, WARS1

Column: 12967_2025_6103_MOESM1_ESM.xlsx-Sheet1-Unnamed_68
Genes (9): ADCY7, AKR7A3, COX4I2, GSTT2, ITPKC, LPCAT4, PCK2, RETSAT, UGT2A2

Column: 12967_2025_6103_MOESM1_ESM.xlsx-Sheet1-Unnamed_69
Genes (8): ADCY8, AKR7L, COX4I1, CYP1A2, CYP27C1, GSTT1, ITPK1, LPCAT3

Column: 12967_2025_6103_MOESM1_ESM.xlsx-Sheet1-Unnamed_70
Genes (7): ADCY9, ALDH3B1, COX5A, CYP2E1, GSTM3, IPMK, LYPLA1

Column: 12967_2025_6103_MOESM1_ESM.xlsx-Sheet1-Unnamed_71
Genes (7): ADCY10, ALDH3B2, COX5B, CYP2C8, IPPK, MGST1, PLA2G15

Column: 12967_2025_6103_MOESM1_ESM.xlsx-Sheet1-Unnamed_72
Genes (7): ALDH3A1, COX6A1, CYP2A6, GUCY1A2, LYPLA2, MGST3, MIOX

Column: 12967_2025_6103_MOESM1_ESM.xlsx-Sheet1-Unnamed_73
Genes (7): ADH1A, ALDH6A1, COX6A2, CYP2A7, GSTM1, GUCY1A1, PNPLA6

Column: 12967_2025_6103_MOESM1_ESM.xlsx-Sheet1-Unnamed_74
Genes (6): ADH1B, COX6B1, GSTM5, GUCY1B1, PNPLA7, TPI1

Column: 12967_2025_6103_MOESM1_ESM.xlsx-Sheet1-Unnamed_75
Genes (5): ADH1C, COX6B2, GPCPD1, GUCY2C, MGST2

Column: 12967_2025_6103_MOESM1_ESM.xlsx-Sheet1-Unnamed_76
Genes (5): ADH7, CHAT, COX6C, GSTA1, GUCY2D

Column: 12967_2025_6103_MOESM1_ESM.xlsx-Sheet1-Unnamed_77
Genes (5): ACHE, ADH4, COX7A1, GSTM2, GUCY2F

Column: 12967_2025_6103_MOESM1_ESM.xlsx-Sheet1-Unnamed_78
Genes (5): ADH5, CHKA, COX7A2, GSTA3, NPR1

Column: 12967_2025_6103_MOESM1_ESM.xlsx-Sheet1-Unnamed_79
Genes (5): ADH6, CHKB, COX7A2L, GSTO1, NPR2

Column: 12967_2025_6103_MOESM4_ESM.xlsx-Sheet1-Supplementary_Table_4_All_metabolic-related_genes_from_the_KEGG_database
Genes (1687): A3GALT2, A4GALT, AACS, AADAT, AANAT, AARS1, AARS2, AASDHPPT, AASS, ABAT, ABHD14A-ACY1, ABHD16A, ABO, ACAA1, ACAA2, ACACA, ACACB, ACAD8, ACADL, ACADM, ACADS, ACADSB, ACADVL, ACAT1, ACAT2, ACER1, ACER2, ACER3, ACHE, ACLY, ACMSD, ACO1, ACO2, ACOT1, ACOT12, ACOT2, ACOT4, ACOT7, ACOT8, ACOX1, ACOX2, ACOX3, ACP1, ACP2, ACP5, ACSBG1, ACSBG2, ACSF3, ACSL1, ACSL3, ACSL4, ACSL5, ACSL6, ACSM1, ACSM2A, ACSM2B, ACSM3, ACSM4, ACSM5, ACSM6, ACSS1, ACSS2, ACSS3, ACY1, ACYP1, ACYP2, ADA, ADA2, ADCY1, ADCY10, ADCY2, ADCY3, ADCY4, ADCY5, ADCY6, ADCY7, ADCY8, ADCY9, ADH1A, ADH1B, ADH1C, ADH4, ADH5, ADH6, ADH7, ADI1, ADK, ADO, ADPGK, ADPRM, ADSL, ADSS1, ADSS2, AFMID, AGA, AGK, AGL, AGMAT, AGPAT1, AGPAT2, AGPAT3, AGPAT4, AGPAT5, AGPS, AGXT, AGXT2, AHCY, AHCYL1, AHCYL2, AK1, AK2, AK3, AK4, AK5, AK6, AK7, AK8, AK9, AKR1A1, AKR1B1, AKR1B10, AKR1B15, AKR1C1, AKR1C2, AKR1C3, AKR1C4, AKR1D1, AKR7A2, AKR7A3, AKR7L, ALAD, ALAS1, ALAS2, ALDH18A1, ALDH1A1, ALDH1A2, ALDH1A3, ALDH1B1, ALDH1L1, ALDH1L2, ALDH2, ALDH3A1, ALDH3A2, ALDH3B1, ALDH3B2, ALDH4A1, ALDH5A1, ALDH6A1, ALDH7A1, ALDH8A1, ALDH9A1, ALDOA, ALDOB, ALDOC, ALG1, ALG10, ALG10B, ALG11, ALG12, ALG13, ALG14, ALG2, ALG3, ALG5, ALG6, ALG8, ALG9, ALLC, ALOX12, ALOX12B, ALOX15, ALOX15B, ALOX5, ALOXE3, ALPG, ALPI, ALPL, ALPP, AMACR, AMD1, AMDHD1, AMDHD2, AMPD1, AMPD2, AMPD3, AMT, AMY1A, AMY1B, AMY1C, AMY2A, AMY2B, ANPEP, AOC1, AOC2, AOC3, AOX1, APIP, APRT, ARG1, ARG2, ARSA, ARSB, ASAH1, ASAH2, ASH1L, ASL, ASMT, ASMTL, ASNS, ASPA, ASPDH, ASPNAT, ASRGL1, ASS1, ATIC, ATP12A, ATP4A, ATP4B, ATP5F1A, ATP5F1B, ATP5F1C, ATP5F1D, ATP5F1E, ATP5MC1, ATP5MC2, ATP5MC3, ATP5ME, ATP5MF, ATP5MG, ATP5PB, ATP5PD, ATP5PF, ATP5PO, ATP6AP1, ATP6V0A1, ATP6V0A2, ATP6V0A4, ATP6V0B, ATP6V0C, ATP6V0D1, ATP6V0D2, ATP6V0E1, ATP6V0E2, ATP6V1A, ATP6V1B1, ATP6V1B2, ATP6V1C1, ATP6V1C2, ATP6V1D, ATP6V1E1, ATP6V1E2, ATP6V1F, ATP6V1G1, ATP6V1G2, ATP6V1G3, ATP6V1H, AUH, AWAT2, AZIN2, B3GALNT1, B3GALNT2, B3GALT1, B3GALT2, B3GALT4, B3GALT5, B3GALT6, B3GAT1, B3GAT2, B3GAT3, B3GLCT, B3GNT2, B3GNT3, B3GNT4, B3GNT5, B3GNT6, B3GNT7, B4GALNT1, B4GALNT2, B4GALNT3, B4GALNT4, B4GALT1, B4GALT2, B4GALT3, B4GALT4, B4GALT5, B4GALT6, B4GALT7, B4GAT1, BAAT, BBOX1, BCAT1, BCAT2, BCKDHA, BCKDHB, BCO1, BDH1, BHMT, BHMT2, BLVRA, BLVRB, BPGM, BPNT1, BPNT2, BST1, BTD, C1GALT1, C1GALT1C1, C1GALT1C1L, CA1, CA12, CA13, CA14, CA2, CA3, CA4, CA5A, CA5B, CA6, CA7, CA8, CA9, CAD, CAMKMT, CANT1, CARNMT1, CARNS1, CARS1, CARS2, CAT, CBR1, CBR3, CBR4, CBS, CD38, CDA, CDIPT, CDO1, CDS1, CDS2, CEL, CEPT1, CERK, CERS1, CERS2, CERS3, CERS4, CERS5, CERS6, CES1, CES2, CH25H, CHAC1, CHAC2, CHAT, CHDH, CHIA, CHIT1, CHKA, CHKB, CHPF, CHPF2, CHPT1, CHST1, CHST10, CHST11, CHST12, CHST13, CHST14, CHST15, CHST2, CHST3, CHST4, CHST6, CHST7, CHST8, CHST9, CHSY1, CHSY3, CHURC1-FNTB, CKB, CKM, CKMT1A, CKMT1B, CKMT2, CMAS, CMPK1, CMPK2, CNDP1, CNDP2, COASY, COLGALT1, COLGALT2, COMT, COQ2, COQ3, COQ5, COQ6, COQ7, COX10, COX11, COX15, COX17, COX4I1, COX4I2, COX5A, COX5B, COX6A1, COX6A2, COX6B1, COX6B2, COX6C, COX7A1, COX7A2, COX7A2L, COX7B, COX7B2, COX7C, COX8A, COX8C, COXFA4, COXFA4L2, CP, CPOX, CPS1, CPT1A, CPT1B, CPT1C, CPT2, CRLS1, CRPPA, CRYL1, CS, CSAD, CSGALNACT1, CSGALNACT2, CTH, CTPS1, CTPS2, CYB5R1, CYB5R2, CYB5R3, CYB5R4, CYB5R5, CYC1, CYCS, CYP11A1, CYP11B1, CYP11B2, CYP17A1, CYP19A1, CYP1A1, CYP1A2, CYP1B1, CYP21A2, CYP24A1, CYP26A1, CYP26B1, CYP26C1, CYP27A1, CYP27B1, CYP27C1, CYP2A13, CYP2A6, CYP2A7, CYP2B6, CYP2C18, CYP2C19, CYP2C8, CYP2C9, CYP2D6, CYP2D7, CYP2E1, CYP2F1, CYP2J2, CYP2R1, CYP2S1, CYP2U1, CYP2W1, CYP39A1, CYP3A4, CYP3A5, CYP3A7, CYP3A7-CYP3A51P, CYP46A1, CYP4F2, CYP4F3, CYP4F8, CYP51A1, CYP7A1, CYP7B1, CYP8B1, DAD1, DAO, DARS1, DARS2, DBH, DBT, DCK, DCT, DCTD, DCTPP1, DCXR, DDC, DDO, DDOST, DEGS1, DEGS2, DERA, DGAT1, DGAT2, DGKA, DGKB, DGKD, DGKE, DGKG, DGKH, DGKI, DGKK, DGKQ, DGKZ, DGLUCY, DGUOK, DHCR24, DHCR7, DHDDS, DHDH, DHFR, DHFR2, DHODH, DHRS11, DHRS3, DHRS4, DHRS4L2, DHRS9, DHTKD1, DLAT, DLD, DLST, DMGDH, DNMT1, DNMT3A, DNMT3B, DOLK, DOLPP1, DOT1L, DPAGT1, DPM1, DPM2, DPM3, DPYD, DPYS, DSE, DSEL, DTYMK, DUT, EARS2, EBP, ECHDC1, ECHS1, ECI1, ECI2, EHHADH, EHMT1, EHMT2, ELOVL1, ELOVL2, ELOVL3, ELOVL4, ELOVL5, ELOVL6, ELOVL7, ENGASE, ENO1, ENO2, ENO3, ENO4, ENOPH1, ENOSF1, ENPP1, ENPP2, ENPP3, ENPP4, ENPP6, ENPP7, ENTPD1, ENTPD2, ENTPD3, ENTPD4, ENTPD5, ENTPD6, ENTPD8, EOGT, EPHX1, EPHX2, EPRS1, ETHE1, ETNK1, ETNK2, ETNPPL, EXT1, EXT2, EXTL1, EXTL2, EXTL3, EZH1, EZH2, FADS2, FAH, FAHD1, FARS2, FARSA, FARSB, FASN, FBP1, FBP2, FCSK, FDFT1, FDPS, FECH, FGGY, FH, FHIT, FIG4, FKRP, FKTN, FLAD1, FMO1, FMO2, FMO3, FMO4, FMO5, FNTA, FNTB, FOLH1, FPGS, FPGT, FTCD, FUCA1, FUCA2, FUT1, FUT2, FUT3, FUT4, FUT5, FUT6, FUT7, FUT8, FUT9, FXN, G6PC2, G6PC3, G6PD, GAA, GAD1, GAD2, GADL1, GAL3ST1, GALC, GALE, GALK1, GALK2, GALM, GALNS, GALNT1, GALNT10, GALNT11, GALNT12, GALNT13, GALNT14, GALNT15, GALNT16, GALNT17, GALNT18, GALNT2, GALNT3, GALNT4, GALNT5, GALNT6, GALNT7, GALNT8, GALNT9, GALNTL5, GALNTL6, GALT, GAMT, GANAB, GANC, GAPDH, GAPDHS, GARS1, GART, GATB, GATC, GATM, GBA2, GBA3, GBE1, GBGT1, GCAT, GCDH, GCH1, GCK, GCLC, GCLM, GCNT1, GCNT2, GCNT3, GCNT4, GCSH, GDA, GDPD1, GDPD3, GFPT1, GFPT2, GFUS, GGCT, GGCX, GGH, GGPS1, GGT1, GGT5, GGT6, GGT7, GK, GK2, GLA, GLB1, GLCE, GLDC, GLO1, GLS, GLS2, GLUD1, GLUD2, GLUL, GLYCTK, GMDS, GMPPA, GMPPB, GMPR, GMPR2, GMPS, GNE, GNMT, GNPAT, GNPDA1, GNPDA2, GNPNAT1, GNS, GOT1, GOT1L1, GOT2, GPAA1, GPAM, GPAT2, GPAT3, GPAT4, GPCPD1, GPD1, GPD1L, GPD2, GPHN, GPI, GPLD1, GPT, GPT2, GPX1, GPX2, GPX3, GPX4, GPX5, GPX6, GPX7, GPX8, GRHPR, GSR, GSS, GSTA1, GSTA2, GSTA3, GSTA4, GSTA5, GSTK1, GSTM1, GSTM2, GSTM3, GSTM4, GSTM5, GSTO1, GSTO2, GSTP1, GSTT2, GSTT2B, GSTZ1, GUCY1A1, GUCY1A2, GUCY1B1, GUCY2C, GUCY2D, GUCY2F, GUK1, GUSB, GXYLT1, GXYLT2, GYG1, GYG2, GYS1, GYS2, H6PD, HAAO, HACD1, HACD2, HACD3, HACD4, HADH, HADHA, HADHB, HAGH, HAL, HAO1, HAO2, HARS1, HARS2, HCCS, HDC, HDDC2, HDDC3, HEPH, HEPHL1, HEXA, HEXB, HEXD, HGD, HGSNAT, HIBADH, HIBCH, HK1, HK2, HK3, HKDC1, HLCS, HMBS, HMGCL, HMGCLL1, HMGCR, HMGCS1, HMGCS2, HMOX1, HMOX2, HNMT, HOGA1, HPD, HPGD, HPGDS, HPRT1, HPSE, HPSE2, HS2ST1, HS3ST1, HS3ST2, HS3ST3A1, HS3ST3B1, HS3ST5, HS6ST1, HS6ST2, HS6ST3, HSD11B1, HSD11B1L, HSD11B2, HSD17B1, HSD17B10, HSD17B11, HSD17B12, HSD17B2, HSD17B3, HSD17B4, HSD17B6, HSD17B7, HSD17B8, HSD3B1, HSD3B2, HSD3B7, HTD2, HYAL1, HYAL2, HYAL3, HYAL4, HYI, HYKK, IARS1, IARS2, ICMT, IDH1, IDH2, IDH3A, IDH3B, IDH3G, IDI1, IDI2, IDNK, IDO1, IDO2, IDS, IDUA, IL4I1, IMPA1, IMPA2, IMPDH1, IMPDH2, INMT, INPP1, INPP4A, INPP4B, INPP5A, INPP5B, INPP5D, INPP5E, INPP5F, INPP5J, INPP5K, INPPL1, IPMK, IPPK, ISYNA1, ITPA, ITPK1, ITPKA, ITPKB, ITPKC, IVD, JMJD7-PLA2G4B, KARS1, KDSR, KHK, KL, KMO, KMT2A, KMT2B, KMT2C, KMT2D, KMT2E, KMT5A, KMT5B, KMT5C, KYAT1, KYAT3, KYNU, L2HGDH, L3HYPDH, LACC1, LALBA, LANCL1, LAP3, LARGE1, LARGE2, LARS1, LARS2, LBR, LCAT, LCLAT1, LCT, LDHA, LDHAL6A, LDHAL6B, LDHB, LDHC, LDHD, LFNG, LHPP, LIAS, LIPA, LIPC, LIPF, LIPG, LIPT1, LIPT2, LPCAT1, LPCAT2, LPCAT3, LPCAT4, LPGAT1, LPIN1, LPIN2, LPIN3, LPL, LRAT, LRTOMT, LSS, LTA4H, LTC4S, LYPLA1, LYPLA2, MAGT1, MAN1A1, MAN1A2, MAN1B1, MAN1C1, MAN2A1, MAN2A2, MAN2B1, MAN2B2, MAN2C1, MANBA, MAOA, MAOB, MARS1, MARS2, MAT1A, MAT2A, MAT2B, MBOAT1, MBOAT2, MBOAT7, MCAT, MCCC1, MCCC2, MCEE, MDH1, MDH2, ME1, ME2, ME3, MECOM, MECR, MFNG, MGAM, MGAM2, MGAT1, MGAT2, MGAT3, MGAT4A, MGAT4B, MGAT4C, MGAT4D, MGAT5, MGAT5B, MGLL, MGST1, MGST2, MGST3, MIF, MINPP1, MIOX, MLYCD, MMAB, MMUT, MOCOS, MOCS1, MOCS2, MOGAT1, MOGAT2, MOGAT3, MOGS, MPI, MPO, MPPE1, MPST, MRI1, MSMO1, MTAP, MTFMT, MTHFD1, MTHFD1L, MTHFD2, MTHFD2L, MTHFR, MTHFS, MTM1, MTMR1, MTMR14, MTMR2, MTMR3, MTMR4, MTMR6, MTMR7, MTMR8, MTR, MVD, MVK, NADK, NADK2, NADSYN1, NAGA, NAGK, NAGLU, NAGS, NAMPT, NANP, NANS, NAPRT, NARS1, NARS2, NAT1, NAT2, NAT8, NDST1, NDST2, NDST3, NDST4, NDUFA1, NDUFA10, NDUFA11, NDUFA12, NDUFA13, NDUFA2, NDUFA3, NDUFA5, NDUFA6, NDUFA7, NDUFA8, NDUFA9, NDUFAB1, NDUFB1, NDUFB10, NDUFB11, NDUFB2, NDUFB3, NDUFB4, NDUFB5, NDUFB6, NDUFB7, NDUFB8, NDUFB9, NDUFC1, NDUFC2, NDUFC2-KCTD14, NDUFS1, NDUFS2, NDUFS3, NDUFS4, NDUFS5, NDUFS6, NDUFS7, NDUFS8, NDUFV1, NDUFV2, NDUFV3, NEU1, NEU2, NEU3, NEU4, NFS1, NIT2, NME1, NME1-NME2, NME2, NME3, NME4, NME6, NME7, NMNAT1, NMNAT2, NMNAT3, NMRK1, NMRK2, NNMT, NNT, NOS1, NOS2, NOS3, NPL, NPR1, NPR2, NQO1, NSD1, NSD2, NSD3, NSDHL, NT5C, NT5C1A, NT5C1B, NT5C1B-RDH14, NT5C2, NT5C3A, NT5C3B, NT5DC4, NT5E, NT5M, NTPCR, NUDT12, NUDT13, NUDT16, NUDT2, NUDT5, NUDT9, NUS1, OAT, OCRL, ODC1, OGDH, OGDHL, OGT, OLAH, OPLAH, OSTC, OTC, OXCT1, OXCT2, OXSM, P4HA1, P4HA2, P4HA3, PAFAH1B1, PAFAH1B2, PAFAH1B3, PAFAH2, PAH, PAICS, PANK1, PANK2, PANK3, PAPSS1, PAPSS2, PARS2, PC, PCBD1, PCBD2, PCCA, PCCB, PCK1, PCK2, PCYOX1, PCYT1A, PCYT1B, PCYT2, PDE10A, PDE11A, PDE1A, PDE1B, PDE1C, PDE2A, PDE3A, PDE3B, PDE4A, PDE4B, PDE4C, PDE4D, PDE5A, PDE6A, PDE6B, PDE6C, PDE6D, PDE6G, PDE6H, PDE7A, PDE7B, PDE8A, PDE8B, PDE9A, PDHA1, PDHA2, PDHB, PDSS1, PDSS2, PDXK, PDXP, PEDS1, PEDS1-UBE2V1, PEMT, PFAS, PFKFB1, PFKFB2, PFKFB3, PFKFB4, PFKL, PFKM, PFKP, PGAM1, PGAM2, PGAM4, PGAP1, PGD, PGK1, PGK2, PGLS, PGM1, PGM2, PGM2L1, PGM3, PGP, PGS1, PHGDH, PHOSPHO1, PHOSPHO2, PHYKPL, PI4K2A, PI4K2B, PI4KA, PI4KB, PIGA, PIGB, PIGC, PIGF, PIGG, PIGH, PIGK, PIGL, PIGM, PIGN, PIGO, PIGP, PIGQ, PIGS, PIGT, PIGU, PIGV, PIGW, PIGX, PIGY, PIGZ, PIK3C2A, PIK3C2B, PIK3C2G, PIK3C3, PIK3CA, PIK3CB, PIK3CD, PIK3CG, PIKFYVE, PIP4K2A, PIP4K2B, PIP4K2C, PIP5K1A, PIP5K1B, PIP5K1C, PIP5KL1, PIPOX, PISD, PKLR, PKM, PLA1A, PLA2G10, PLA2G12A, PLA2G12B, PLA2G15, PLA2G1B, PLA2G2A, PLA2G2C, PLA2G2D, PLA2G2E, PLA2G2F, PLA2G3, PLA2G4A, PLA2G4B, PLA2G4C, PLA2G4D, PLA2G4E, PLA2G4F, PLA2G5, PLA2G6, PLA2G7, PLAAT2, PLAAT3, PLB1, PLCB1, PLCB2, PLCB3, PLCB4, PLCD1, PLCD3, PLCD4, PLCE1, PLCG1, PLCG2, PLCH1, PLCH2, PLCZ1, PLD1, PLD2, PLD3, PLD4, PLOD1, PLOD2, PLOD3, PLPP1, PLPP2, PLPP3, PLPP4, PLPP5, PMM1, PMM2, PMVK, PNLIP, PNLIPRP1, PNLIPRP2, PNLIPRP3, PNMT, PNP, PNPLA2, PNPLA3, PNPLA4, PNPLA6, PNPLA7, PNPO, POC1B-GALNT4, POFUT1, POFUT2, POGLUT1, POMGNT1, POMGNT2, POMK, POMT1, POMT2, PPA1, PPA2, PPAT, PPCDC, PPCS, PPOX, PPT1, PPT2, PRDM16, PRDM2, PRDM6, PRDM7, PRDM9, PRDX6, PRODH, PRODH2, PRPS1, PRPS1L1, PRPS2, PRUNE1, PRXL2B, PSAP, PSAPL1, PSAT1, PSPH, PSTK, PTDSS1, PTDSS2, PTEN, PTGDS, PTGES, PTGES2, PTGES3, PTGIS, PTGR1, PTGR2, PTGS1, PTGS2, PTS, PYCR1, PYCR2, PYCR3, PYGB, PYGL, PYGM, QARS1, QDPR, QPRT, QRSL1, RARS1, RARS2, RBKS, RCE1, RDH10, RDH11, RDH12, RDH13, RDH16, RDH5, RDH8, RENBP, RETSAT, RFK, RFNG, RGN, RIMKLA, RIMKLB, RPE, RPE65, RPEL1, RPIA, RPN1, RPN2, RRM1, RRM2, RRM2B, RXYLT1, SACM1L, SARDH, SARS1, SARS2, SAT1, SAT2, SC5D, SCLY, SCP2, SDHA, SDHB, SDHC, SDHD, SDR16C5, SDS, SDSL, SELENBP1, SELENOI, SEPHS1, SEPHS2, SEPSECS, SETD1A, SETD1B, SETD2, SETD7, SETDB1, SETDB2, SETMAR, SGMS1, SGMS2, SGPL1, SGPP1, SGPP2, SGSH, SHMT1, SHMT2, SI, SIRT1, SIRT2, SIRT3, SIRT4, SIRT5, SIRT6, SIRT7, SLC27A5, SLC33A1, SMOX, SMPD1, SMPD2, SMPD3, SMPD4, SMS, SMYD1, SMYD2, SMYD3, SOAT1, SOAT2, SORD, SPAM1, SPHK1, SPHK2, SPR, SPTLC1, SPTLC2, SPTLC3, SQLE, SQOR, SRD5A1, SRD5A2, SRD5A3, SRM, SRR, ST20-MTHFS, ST3GAL1, ST3GAL2, ST3GAL3, ST3GAL4, ST3GAL5, ST3GAL6, ST6GAL1, ST6GAL2, ST6GALNAC1, ST6GALNAC2, ST6GALNAC3, ST6GALNAC4, ST6GALNAC5, ST6GALNAC6, ST8SIA1, ST8SIA5, STS, STT3A, STT3B, SUCLA2, SUCLG1, SUCLG2, SULT1E1, SULT2A1, SULT2B1, SUOX, SUV39H1, SUV39H2, SYNJ1, SYNJ2, TALDO1, TARS1, TARS2, TARS3, TAT, TBXAS1, TCIRG1, TDO2, TECR, TH, THEM4, THEM5, THTPA, TIGAR, TK1, TK2, TKFC, TKT, TKTL1, TKTL2, TM7SF2, TMEM258, TMEM86B, TMLHE, TPH1, TPH2, TPI1, TPK1, TPMT, TPO, TREH, TST, TUSC3, TXNDC12, TXNRD1, TXNRD2, TXNRD3, TYMP, TYMS, TYR, TYRP1, UAP1, UAP1L1, UCK1, UCK2, UCKL1, UGCG, UGDH, UGP2, UGT1A1, UGT1A10, UGT1A3, UGT1A4, UGT1A5, UGT1A6, UGT1A7, UGT1A8, UGT1A9, UGT2A1, UGT2A2, UGT2A3, UGT2B10, UGT2B11, UGT2B15, UGT2B17, UGT2B28, UGT2B4, UGT2B7, UGT8, UMPS, UPB1, UPP1, UPP2, UQCR10, UQCR11, UQCRB, UQCRC1, UQCRC2, UQCRFS1, UQCRH, UQCRHL, UQCRQ, URAD, UROC1, UROD, UROS, UST, UXS1, VARS1, VARS2, VKORC1, VKORC1L1, VNN1, VNN2, WARS1, WARS2, XDH, XXYLT1, XYLB, XYLT1, XYLT2, YARS1, YARS2, ZMPSTE24

Column: 12967_2025_6103_MOESM6_ESM.xlsx-Sheet1-Unnamed_1
Genes (5): ADAMTS4, ADIRF, APOD, CD74, SFRP2

Column: 12967_2025_6103_MOESM6_ESM.xlsx-Sheet1-Unnamed_2
Genes (5): AGT, CCL11, HLA-DRA, PLA2G2A, RGS5

Column: 12967_2025_6103_MOESM6_ESM.xlsx-Sheet1-Unnamed_3
Genes (5): APOE, CCDC80, COL1A1, HLA-DRB1, SPARCL1

Column: 12967_2025_6103_MOESM6_ESM.xlsx-Sheet1-Unnamed_4
Genes (5): ARHGDIB, CCL21, COL1A2, CRIP1, MGP

Column: 12967_2025_6103_MOESM6_ESM.xlsx-Sheet1-Unnamed_5
Genes (5): CCL19, CFD, COL3A1, COXFA4L2, CXCL12
